Paper: PMC12640663
Source: Rummagene, which extracts columns of genes from supplementary tables. Genes are given as human symbols even where the study used another organism, and not in the table's order.

Column: CMDC-20-e202500350-s001.pdf-0-S10
Genes (7): RPS16 RPS13 RPS15 RPS18 RPS19 RPS20 RPS17
